Source: Rummagene, which extracts columns of genes from supplementary tables. Genes are given as human symbols even where the study used another organism, and not in the table's order.

Genes (903): AACS ABCE1 ABHD14A ABRACL ACAD9 ACAT1 ACAT2 ACBD6 ACLY ACOT7 ACSS1 ACTL6A ACTN1 ADAM15 ADCK2 ADISSP ADSL AFG3L2 AHCY AHSA1 AIF1 AIF1L AIFM1 AIMP2 AK2 AKR1B1 AKR7A2 ALDH18A1 ALDH5A1 ALDH7A1 ALDOC ALG3 ALG8 ALKBH2 ALYREF AMD1 ANAPC11 ANKRD9 AP2S1 APEX1 APEX2 ARHGAP22 ARHGDIA ARPC1B ASCL2 ASF1B ATAD2 ATAD3A ATIC ATP1B3 ATP5MC1 ATP5MC2 ATP5ME ATP5MF ATP5PD ATP5PF ATP6V0E2 AUNIP AURKA AURKAIP1 AURKB AVP AVPI1 BANF1 BCCIP BCL2L12 BCS1L BIN1 BIRC5 BOLA3 BRCA1 BRIX1 BST2 BUD23 BYSL BZW2 C18orf54 C19orf53 C1QBP C1QTNF4 C5 CACYBP CALM3 CALR CANX CARHSP1 CAT CBFB CCDC138 CCDC167 CCDC86 CCNA2 CCNB2 CCND3 CCNE1 CCNE2 CCT2 CCT3 CCT7 CCT8 CD300A CD320 CD33 CD52 CD93 CDC123 CDC20 CDC25A CDC45 CDC7 CDCA4 CDCA5 CDCA7 CDCA7L CDCA8 CDK1 CDK2 CDK4 CDK5RAP1 CEBPA CELSR3 CENPM CENPN CENPV CENPW CENPX CEP131 CEP55 CEP72 CEP78 CETN2 CFAP119 CFD CHAF1B CHCHD10 CHCHD2 CHCHD4 CHD1L CHEK1 CHEK2 CHST13 CHTF18 CISD1 CKAP2L CKB CKS1B CKS2 CLC CLEC2D CLP1 CLUH CLYBL CMBL CNOT7 CNPY2 COA3 COA4 COG2 COL5A1 COLGALT1 COMMD10 COMMD4 COMMD9 COPS6 COQ3 COX5A COX5B COX7B COX8A CPA3 CPAP CPSF1 CPVL CRTAP CSE1L CSRP1 CSTF2 CSTF3 CTDSPL CTPS1 CTSA CTSC CTSG CTSW CUTA CYC1 CYTL1 DAD1 DCTPP1 DCUN1D5 DCXR DDB1 DDIAS DDX41 DEPTOR DHCR24 DHRS9 DHX33 DHX9 DIAPH3 DIPK1B DKC1 DLK1 DNAAF5 DNAJA3 DNAJC9 DNMT3B DPM2 DPM3 DPP3 DSCC1 DTL DTYMK DUS1L DUSP23 DUT E2F2 EBNA1BP2 EBP EBPL ECI2 EEF1B2 EEF1E1 EFTUD2 EGR1 EIF2B5 EIF3B EIF3G EIF4A3 EIF4E2 EIF4G1 EIF5A ELAC2 ELANE ELOVL6 ENDOG ENOPH1 ENOSF1 ENTR1 ERH ERI1 ERI3 ERLIN1 ERP29 EXO1 EXOSC2 EXOSC5 EXOSC7 EXOSC9 FAAP100 FABP5 FAH FAM216A FAM217B FANCD2 FANCG FANCI FASN FASTKD4 FASTKD5 FBL FBLN1 FBXO5 FCER1A FCER1G FDFT1 FDPS FECH FEN1 FH FIRRM FKBP11 FKBP4 FOXM1 G3BP1 G6PD GALE GALK1 GAMT GAPDH GAR1 GART GATD1 GATD3 GATM GCAT GCHFR GCSH GEMIN4 GEMIN5 GEMIN6 GGCT GGH GINS2 GINS3 GLA GLO1 GLRX GMNN GMPR GMPS GNL3 GNPDA1 GP9 GPATCH4 GPD1L GPHN GPI GPS1 GPSM2 GRWD1 GSPT1 GSTK1 GTF2H4 GTF3A GTPBP3 GTPBP4 GUCD1 H2AX H2AZ1 HACD1 HACD3 HADH HARS1 HAT1 HAUS7 HAUS8 HBD HBQ1 HDDC3 HDHD5 HEATR1 HES6 HJURP HMBS HMGB1 HMGCS1 HNRNPAB HNRNPD HNRNPR HPRT1 HROB HSD17B10 HSP90AA1 HSP90AB1 HSPA14 HSPA8 HSPD1 ICMT IDH1 IDH2 IFITM1 IFITM2 IFRD2 IFT25 IGFBP7 IGLL1 IL17D ILF3 IMMT IMP3 IMP4 IMPA2 IMPDH1 ING2 INTS10 IPO11 IPO4 ISOC1 ISOC2 ISY1 ISYNA1 JMJD8 JPT1 KAT2A KATNB1 KDELR2 KDM1A KIAA0586 KIF22 KIF2C KIFC1 KLHL8 KLRG1 KNOP1 KPNA2 LAGE3 LAMTOR2 LAP3 LDHA LDHB LEF1 LGALS9 LHFPL2 LHX6 LIG1 LIPA LMNB1 LMNB2 LPCAT1 LRP3 LRP8 LRPPRC LRR1 LRRC20 LRRCC1 LSM4 LSM5 LSM7 LSS LYAR LYZ MACROH2A1 MAD2L1 MAD2L1BP MAD2L2 MAGED1 MAGOH MANF MAP4K1 MAP6D1 MAP7 MAPKAPK3 MAPKAPK5 MARS2 MASTL MAT2A MATK MCM10 MCM2 MCM3 MCM4 MCM5 MCM6 MCM7 MCM8 MCRIP2 MDH1 MDN1 MEGF6 MELK METAP1 METTL1 METTL13 MGST1 MGST2 MICOS13 MIEF1 MIF MIPEP MLEC MLKL MLLT11 MLST8 MNS1 MPHOSPH10 MRPL1 MRPL11 MRPL12 MRPL17 MRPL18 MRPL20 MRPL23 MRPL24 MRPL3 MRPL35 MRPL37 MRPL4 MRPL43 MRPL46 MRPL50 MRPL55 MRPS11 MRPS15 MRPS2 MRPS26 MRPS7 MRTO4 MS4A3 MSH6 MTAP MTARC1 MTFP1 MTHFD1 MTX1 MYC MYDGF MYH10 MYOZ3 MZB1 NAA15 NAA38 NAE1 NAT10 NCAPD3 NCAPG NCAPG2 NCBP2 NDUFA11 NDUFA13 NDUFA3 NDUFA8 NDUFAB1 NDUFAF4 NDUFB3 NDUFB6 NDUFB7 NDUFS3 NDUFS5 NDUFS7 NEFH NFIB NHP2 NINJ2 NIP7 NIPSNAP1 NIT2 NME1 NME1-NME2 NME2 NME4 NMRAL1 NOLC1 NOP16 NOP2 NOP56 NPC2 NPM3 NPR3 NR2C2AP NRARP NREP NSDHL NTHL1 NTMT1 NTPCR NUCB2 NUCLEOLIN NUDC NUDT1 NUDT6 NUP107 NUP205 NUP210 NUP35 NUP37 NUP85 NUSAP1 OAF ODC1 OIP5 ORC1 OSBPL1A OSTC OTUD3 P4HB PA2G4 PAAF1 PABIR2 PADI4 PAFAH1B3 PAGR1 PAICS PAK1IP1 PAQR4 PARPBP PCLAF PCNA PDCD2 PDCD5 PDCL3 PDIA5 PDIA6 PDSS1 PDXP PDZD8 PEBP1 PEMT PEPD PFAS PFKFB4 PFN1 PGAM1 PGAM4 PGAM5 PGRMC1 PGRMC2 PHB1 PHF19 PIGU PLD6 PLK4 PMPCA PNKP PNMA3 PNP PNPO POC1A POGLUT3 POLA1 POLA2 POLD1 POLD2 POLE POLE2 POLE3 POLQ POLR1C POLR1E POLR2D POLR2F POLR2H POLR2I POLR2J3 POLR3G POLR3K POP5 POP7 PPA1 PPAT PPHLN1 PPIA PPIH PPM1G PPT1 PRC1 PRDX2 PRDX3 PRDX4 PRELID1 PREP PRG2 PRIM1 PRIM2 PRKCB PRKDC PRMT1 PRMT6 PRPS1 PRPS2 PRR32 PRSS2 PRSS3 PSMB1 PSMB2 PSMB5 PSMB8 PSMC1 PSMC3 PSMC3IP PSMD1 PSMD2 PSMD6 PSME3 PSMG1 PTDSS1 PTEN PTGES2 PTMA PTPMT1 PTTG1 PUS7 PYM1 QDPR RAB27B RAB8A RAC3 RAD51AP1 RAD51C RAD54L RAN RANBP1 RASGRP2 RBMX RCC1 REC8 RECQL4 REXO2 RFC3 RFC4 RFC5 RGS18 RIOX1 RITA1 RNASE2 RNASEH2A RNF113A RNPS1 RPA1 RPA2 RPA3 RPF2 RPIA RPL29 RPL34 RPL36AL RPL39L RPL6 RPS21 RPS24 RPS7 RPUSD1 RPUSD2 RRM1 RRM2 RRP1 RRP12 RRP15 RRP1B RRP7A RRS1 RUVBL1 RUVBL2 S100A4 SAAL1 SAMM50 SCARB1 SCD SDF2L1 SDHA SDHB SDHC SEH1L SELL SEPTIN9 SERPINE2 SF3A3 SF3B5 SFXN4 SGO2 SH3BP1 SHMT1 SIGMAR1 SIVA1 SKIC8 SKP2 SLBP SLC17A9 SLC19A1 SLC22A16 SLC25A1 SLC25A15 SLC25A19 SLC25A22 SLC25A5 SLC29A1 SLC2A5 SLC2A8 SLC33A2 SLC35B2 SLC37A4 SLC38A10 SLC39A14 SLC5A6 SLC61A1 SLIRP SMC2 SMS SMYD3 SNRNP25 SNRNP40 SNRPA SNRPC SNRPD2 SNRPF SNRPG SNTB1 SNU13 SNX5 SOD1 SORD SPC25 SPIN4 SPINK2 SPP1 SRI SRM SRSF1 SRSF10 SRSF2 SSB SSBP1 SSR2 SSRP1 STIL STK32B STMN1 STMN3 STOM STOML2 STUB1 SUPT16H SURF6 SUSD3 SVOPL SYNCRIP TACC3 TBC1D10C TBC1D31 TCP1 TECR TEDC2 TENT5A TFDP1 THEM6 THOC3 THOC6 THOP1 TIGD5 TIMCC TIMELESS TIMM21 TIMM23 TK1 TM7SF2 TMA7 TMED3 TMEM109 TMEM147 TMEM160 TMEM177 TMEM203 TMEM250 TMEM256 TMEM97 TMSB10 TNFSF13B TOMM22 TOMM40 TOMM5 TOMM6 TOP2A TPI1 TPST2 TPX2 TRA2B TRAP1 TRAPPC2L TRIP13 TRMT112 TRMT5 TRPT1 TSLIG3A TSPAN13 TTC13 TTC3 TTLL12 TUBA1A TUBA1B TUBA1C TUBA3D TUBA4A TUBB TUBB4B TUBB6 TUBB8 TUBG1 TUFM TXNDC17 TYMS U2AF1 UBASH3B UBE2C UBE2T UBL5 UCHL5 UCK2 UHRF1 UNG UQCRFS1 UQCRH UQCRHL UQCRQ URI1 UROD UROS USP1 UTP14A UTP4 VARS2 VDAC3 VGF VKORC1 VMA21 VRK1 VWCE WDR12 WDR5 WDR54 WDR74 WDR90 XRCC6 XXYLT1 YARS2 YBX1 YIF1B ZCCHC17 ZFP36L2 ZMYM3 ZMYND19 ZNF593 ZNF672 ZWINT
Column: Table_2.xlsx-DOWN-Supplemantal_Table_2_Down_regulated_genes_of_HSPCs_after_tratment_with_KG1_derived-EVs
Caption: vs untreated cells (adjusted p-value < 0.05 and absolute logFC value > 0.58) ( **Supplementary Table 2**)  Click here for additional data file

Genes (613): AARS1 ABR ACKR3 ACSL1 ACSL4 ACVR1 ACVR1B ADAM8 ADGRE5 ADORA2A AGA AGAP3 AKAP12 AKAP13 AKIRIN2 ALOX5 ALOX5AP ALPK2 ANAPC16 ANKRD11 ANKRD12 ANKRD6 ANO9 ANPEP ANTXR2 ANXA2 ANXA3 ANXA5 APBA3 APH1B APPBP2 ARHGEF7 ARL6IP5 ARRDC3 ARSD ASNS ATF3 ATP2C1 ATP6V0A1 ATP6V1B2 B4GALT5 BASP1 BAZ2B BCL2L13 BCL3 BCOR BEX2 BHLHE40 BIRC2 BKGD BMF BMPR2 BORCS7 BRPF3 BSDC1 BTG1 BTG2 C11orf96 C17orf58 C1QTNF1 C2orf92 CAB39 CALM1 CAMK1D CARD11 CARS1 CBLB CCDC28A CCDC50 CCL1 CCL19 CCL2 CCL3 CCL3L3 CCL5 CCNDBP1 CCR7 CCSER2 CD22 CD47 CD69 CD70 CD74 CD83 CDKN2D CEBPB CEBPG CEP135 CHIC2 CHM CHMP4B CHN2 CKAP4 CLEC16A CLIP2 CMTM3 COL6A1 COL7A1 COPB1 COQ10B COXFA4L3 CPXM1 CRAMP1 CREB1 CREBBP CRLF2 CSF2 CSGALNACT2 CSNK2A2 CSRNP1 CTSH CXCL10 CXCL13 CXCL2 CXCL8 CXCR4 CYP1A1 CYP1B1 CYTH1 CYTH4 CYTIP DCTN2 DDIT4 DENND11 DENND5A DNAJB2 DOCK10 DPP4 DSE DUSP10 DUSP22 DUSP3 DUSP5 DYNC1I2 DYNLT1 EBF4 EDEM1 EEF1A2 EHBP1L1 EHD1 EIF1 ELF1 ELF2 ELK3 ELL2 ELMO1 EMP3 ETS1 ETS2 FAM107B FAM117A FAM24B FBRS FBXO11 FCGR2A FERMT2 FEZ1 FEZ2 FHDC1 FLOT1 FMNL3 FNDC3B FNIP1 FOXC2 FOXO1 FOXO3 FOXO4 FTH1 FYN GABARAPL1 GARRE1 GATA2 GBP4 GBP5 GHRL GNA15 GPBP1 GPR132 GPR137 GPR137B GPRC5C GPSM3 GPT2 GRB10 GRINA GRIPAP1 H1-0 H1-10 H1-2 H2AC20 H3-5 HAS2 HBP1 HECTD4 HERC1 HLA-A HLA-B HLA-DOA HLA-DQA1 HLA-DQA2 HLA-E HLA-F HLX HOXB5 HUWE1 ICAM1 IDNK IDS IER3 IER5 IFIH1 IFNAR1 IFRD1 IL10RA IL18R1 IL1A IL1B IL21R IL2RA IL32 IL33R IL4R IL6 IL6ST INO80D INPPL1 INTS6 IQGAP1 IRF1 IRF2BP2 IRF7 IRF9 IRX1 ITGA5 ITGAV JAK2 JAML JARID2 JAZF1 JDP2 JUN JUNB KAT2B KBTBD2 KCNMB1 KDM5B KDM6A KDM7A KHNYN KIF1A KIFAP3 KLF13 KLF6 KLHL5 KYNU LACTB LAMA5 LAMP3 LAPTM5 LCAT LFNG LGALS1 LMBRD1 LMNA LPP LPXN LRIG1 LRP10 LRRC8B LRRC8D LRRFIP2 LY6H LYSMD2 MACROH2A2 MADD MAFF MAFG MAL MAP1LC3A MAP1LC3B MAP2K1 MAP2K3 MAP3K1 MAP3K8 MARCHF3 MARCKS MARF1 MBNL2 MFAP4 MIIP MKLN1 MMADHC MMD MMP9 MTHFD2 MTMR10 MTMR14 MTSS1 MVP MXD1 MYCBP2 MYO1G N4BP2L2 NABP1 NCF4 NCOA1 NCOA3 NCOA7 NCOR2 NCS1 NDRG1 NET1 NFAT5 NFE2L1 NFE2L2 NFKB1 NFKB2 NFKBIA NFKBIZ NIBAN1 NIBAN2 NINJ1 NLRP3 NPHP3 NR2C2 NRP1 NSUN7 NUB1 NUDT14 NUMB OGA OGT OPLAH OPTN OSBPL8 OTUD4 P2RX4 P4HA2 PAFAH1B1 PARP10 PARP12 PARP14 PCED1B PCMTD1 PDE4B PDE4D PELI1 PFKFB3 PHF1 PHF11 PHF21A PHGDH PHYKPL PICALM PIK3CD PIM1 PIM2 PIP4K2A PIP5K1C PKIA PLA2G4C PLAU PLEKHA1 PLEKHA2 PLEKHM2 PLIN2 PMAIP1 PMEPA1 POC5 POLB PPFIA1 PPFIBP1 PPP1R15A PPP1R16B PPP1R18 PPP1R2 PPP2R2A PRMT2 PRNP PROSER1 PRR5L PRRC2C PSD2 PSEN2 PTAFR PTGER4 PTGS2 PTK2 PTPN9 PTPRD PTPRN QPCT R3HDM4 RAB21 RAB2B RAB33A RAB3GAP1 RAB5A RAB5B RAB9A RALA RALGAPA2 RAP1GAP RAPGEF1 RARA RASA1 RASAL3 RASGRP1 RASGRP3 RASSF2 RASSF5 RBM33 RBM39 RBM5 RBMS1 RCOR3 RDX RELB RFTN1 RFX5 RGL1 RGS1 RGS16 RGS21 RHBDD2 RHOG RHOQ RHOU RIGI RIOK3 RIPOR1 RIPOR3 RNF103 RNF115 RNF14 RNF144A RNF145 RNF19B RNF38 RNF41 RP9 RPS6KA2 RUNX3 S100A11 S1PR1 SAMSN1 SAT1 SCYL3 SDC4 SDCBP SEMA4A SEMA6B SENP7 SERINC3 SETBP1 SGPL1 SHROOM2 SIAH1 SINHCAF SLC11A2 SLC1A4 SLC25A24 SLC27A2 SLC35D2 SLC38A2 SLC3A2 SLC43A2 SLC50A1 SLC66A2 SLC7A1 SLC7A2 SLC7A5 SLC8A3 SLC9A8 SMAD3 SMAD6 SMAP2 SMG1 SMOX SOCS2 SOD2 SORT1 SPACA6 SPAG9 SPOCK1 SPPL2A SPSB3 SQSTM1 SRC SS18 SSR3 ST6GAL1 STARD10 STAT2 STAT3 STC2 STK24 STX5 STXBP3 STYXL1 SUSD1 SVIL SWAP70 SYNJ2 SYT11 SYTL3 TANK TAPBP TAX1BP1 TCFL5 TENT2 TGIF2 THBS1 TJAP1 TJP2 TLE4 TM6SF1 TMBIM1 TMEM114 TMEM120A TMEM131 TMEM205 TMEM217 TMEM243 TMEM35B TMEM51 TMEM91 TMOD1 TMUB2 TNFAIP3 TNFAIP6 TNFAIP8 TNFRSF10B TNFRSF10D TNFRSF18 TNFRSF4 TNFRSF9 TNFSF10 TNFSF4 TNIP1 TNIP2 TNRC6B TNS3 TP53BP2 TP53INP1 TPST1 TRAF1 TRAPPC6B TRIB2 TRIM8 TRIP4 TSC22D1 TSC22D2 TSPAN31 TUBAL3 TUBB2B TXNIP TYK2 TYMP U2AF1L4 UBAP1 UBE2D3 UBL3 UBLCP1 UBR4 UBXN1 UFM1 ULK1 UNC119 UPP1 USP24 VASH1 VEGFA VEZF1 VIM VPS37B VPS4B VWA5A WAC WARS1 WASF2 WASHC3 WDR11 WDR26 WDR48 WHR1 WNK1 WWC3 XRN1 YARS1 YPEL2 YPEL5 YTHDC1 ZBTB17 ZBTB21 ZBTB5 ZC3H12A ZC3H7A ZCWPW1 ZFAND3 ZFC3H1 ZFHX3 ZFP36 ZHX2 ZMAT3 ZMIZ1 ZNF189 ZNF274 ZNF385C ZNF518B ZNFX1 ZSWIM4 ZSWIM8
Column: Table_2.xlsx-UP-Supplementary_Table_2_up-regulated_genes_of_HSPCs_after_treatment_with_KG-1_derived-EVs
Caption: vs untreated cells (adjusted p-value < 0.05 and absolute logFC value > 0.58) ( **Supplementary Table 2**)  Click here for additional data file

Genes (599): ABCB1 ABCD3 ACAT1 ACBD5 ACTR2 ADGRG2 ADNP AFTPH AGGF1 AGO2 AGO4 AKAP9 AKT2 ALMS1 ANKRD28 ANKRD46 ANP32A AP1AR AP3M1 APAF1 APC APOLD1 APPL1 ARHGAP21 ARHGEF12 ARID4A ARMCX3 ASRGL1 ATAD2B ATF2 ATF7IP ATMIN ATP11B ATP2B4 ATRX ATXN10 AUTS2 B3GALNT1 B3GNT5 BASP1 BAZ1B BCAT1 BCL10 BCL2 BCL6 BCL7A BDH2 BMI1 BMPR2 BNIP2 BOC BRCA1 BTBD3 BTBD7 BTG2 BTN3A3 CADM1 CALD1 CAPRIN1 CASP8 CBX4 CCDC14 CCDC34 CCDC9B CCL1 CCL20 CCNG1 CCR7 CD47 CDC25A CDK19 CDK2AP1 CDK6 CEBPB CEMIP2 CENPQ CEP152 CEP97 CERS6 CKAP5 CLCN5 CLIP4 CLOCK CLU CNTRL COBLL1 COL4A1 COL5A2 CORO2A COX20 CPEB3 CRYBG1 CSNK1A1 CXCL10 CYBRD1 CYP4V2 DAAM1 DAXX DCAF10 DCAF11 DCAF8 DCP1A DDAH1 DDHD2 DDR2 DDX3X DDX46 DDX55 DERL1 DICER1 DLG1 DMD DMTF1 DNAAF9 DNAJC16 DNM1L DOCK10 DOCK4 DOCK5 DOCK7 DSE DTX3L DUSP10 DUSP8 DYNC1LI2 E2F1 E2F2 E2F3 ECI2 EDIL3 EDRF1 EGFR EGLN1 EIF1AX EIF2S1 EIF4A2 EIF4EBP2 EIF5 ELAVL4 ELOVL4 ELOVL7 ENAH EPHA4 EPM2A EPM2AIP1 ERBB2 ERP44 ESYT2 ETNK1 EXOC5 EXOC8 FAM20B FAM217B FAM3C FANCI FAS FASLG FAXDC2 FBXL13 FBXL17 FBXL2 FBXO11 FBXO3 FDXACB1 FERMT2 FGF12 FGFRL1 FIGN FILIP1L FKBP5 FMOD FMR1 FNBP1 FOXN2 FOXN3 FOXO1 FOXO3 FOXP3 FRS2 FUBP1 FZD6 GAPVD1 GDF5 GID4 GK5 GLCCI1 GLG1 GNAQ GNB4 GNE GOLGA4 GP5 GPAM GPD1L GPD2 GRPEL2 GTF2A1 GTF2I GXYLT2 HAPLN1 HECTD1 HERPUD2 HIC2 HIF1A HIPK3 HMGB1 HMGB3 HNRNPH1 HNRNPK HOXA9 HPGD HPS5 HS3ST3B1 HYCC2 ICAM1 ICOSLG IGF1R IL12A IL1B IRAK1 IREB2 ISCU ITGB8 ITPRID2 ITSN2 IVNS1ABP JADE1 JADE3 JAG1 JMY JPH1 KANSL3 KAT6A KBTBD6 KBTBD7 KIFAP3 KLF5 KLF9 KLHL15 KLHL24 KLHL27 KLHL42 KLK2 KNL1 KRIT1 LAMP2 LARS1 LATS1 LCORL LDAH LIFR LIMCH1 LIN7C LMBR1 LNPK LONRF2 LPGAT1 LRP6 LRRC57 LRRFIP1 LYRM7 MALT1 MAP2K3 MAP3K1 MAP3K2 MARCKS MBNL1 MDM4 MED9 MEF2A MEF2C MEGF9 MEIS1 MGA MGAT4A MIB1 MKNK2 MMP2 MMP9 MOAP1 MON2 MORC3 MOXD1 MRAP2 MRPS10 MSH2 MSH6 MSLN MT-CO2 MTAP MTMR12 MTMR9 MTPN MUC1 MYC MYCBP2 MYD88 MYEF2 MYO9A NAA30 NAA50 NAV3 NBEA NCAPG NCSTN NEK1 NETO2 NFAT5 NFIA NFIB NFKB1 NIN NIPBL NKTR NR2C2 NSD2 NSD3 NSUN2 NT5C2 NTF3 NUBPL NUFIP2 OLR1 ORC4 OSBPL1A OSBPL3 OSR1 OTUD1 OXTR PAG1 PALLD PALS1 PAN3 PARP1 PARP9 PATE2 PBRM1 PBX1 PCBP1 PCGF2 PDCD4 PDGFD PDHA2 PELI1 PER2 PER3 PFKFB2 PGRMC2 PHACTR2 PHF20 PHF20L1 PHIP PHTF1 PIAS3 PIGN PIGX PIK3C2A PIK3R1 PITHD1 PKD2 PKNOX1 PLAT PLD1 PLEKHA1 PLEKHA2 PLEKHA8 PLOD3 PLPP1 PM20D2 POLR3B PPARA PPFIA4 PPIF PPM1L PREPL PRICKLE2 PRKAB2 PRKCE PROSER1 PRPF39 PRR14L PRRC1 PSMD9 PTAR1 PTBP3 PTEN PTGFR PTGR3 PTK2 PTPDC1 PTPN14 PTPN3 PURA PURB PURG PYM1 RAB11FIP2 RAB22A RAB6A RAB6C RABGAP1 RAI14 RALGPS2 RAPGEF6 RAPH1 RASA1 RASEF RASGRP1 RASGRP3 RB1 RDH11 RECK RESF1 REST REV1 REV3L RFFL RHO RHOB RHOQ RMND5A RNF103 RNF11 RNF111 RNF185 RNF6 RP2 RPRD2 RPS6KA3 RPS7 RRAGC RSF1 RSPRY1 RTN4 RUFY3 SACM1L SAMD5 SAR1A SASH1 SATB1 SCAF11 SCRN1 SEC63 SECISBP2L SEMA5A SERAC1 SERPINB5 SERPINI1 SESN1 SESTD1 SET SETD1B SETD2 SFXN1 SGCB SGK3 SGTB SIRT2 SKP2 SLAIN2 SLC16A10 SLC17A5 SLC26A2 SLC31A1 SLC5A3 SLC9A6 SLK SLMAP SMAD7 SMARCA4 SMC1A SMN1 SMNDC1 SNRK SNRNP48 SNX30 SOCS1 SOCS4 SOCS5 SOCS6 SOD3 SOWAHC SOX2 SOX5 SP1 SPATS2L SPG11 SPIN1 SPPL3 SPRY2 SPRY4 SPTLC3 SREK1 SRPK2 SRSF11 ST6GAL1 STAG2 STAT3 STRBP STUB1 STXBP5 SUZ12 SYNE2 TAF1 TAF5 TAP1 TBL1XR1 TCEANC2 TCF21 TENT5A TESK2 TET1 TGFB1 TGFB2 TGFBI TGFBR2 TGFBR3 TGIF1 THOC2 TIAM1 TICAM2 TIMCC TIMP3 TLCD4 TLR3 TLR4 TM9SF3 TMEM147 TMEM170A TMEM245 TMX4 TNFRSF10B TNFRSF11B TNPO1 TNRC6B TNS3 TOP2A TOPORS TOR1AIP2 TP53BP2 TP63 TPM1 TPRG1L TRAF7 TRAPPC2 TRIM2 TRIM33 TRIM38 TRIM59 TRPM7 TSHZ3 TSNAX TTC33 TUBGCP5 UBE2N UBR3 UBR5 UGGT1 UQCRB USP34 USP47 USP7 UTRN VASH2 VEGFA VHL VPS13A VPS26A VPS36 VPS54 WDR7 WFS1 WNK1 WNK3 WNT5A WSB1 WWC2 WWP1 YME1L1 YOD1 ZBTB20 ZBTB38 ZBTB47 ZBTB8A ZCCHC3 ZFYVE16 ZMYM2 ZNF207 ZNF217 ZNF292 ZNF326 ZNF35 ZNF367 ZNF460 ZNF532 ZNF587 ZNF667 ZRANB1 ZYG11B
Column: Table_6.xlsx-miR_21_5p-Unnamed_1
Caption: let-7a/b and miR-155; CBFB is target of miR-155, and miR-125b ( Table 3 ; **Supplementary Tables 6**)  Click here for additional data file

Genes (427): ABCC1 ABCC4 ABL1 ABTB1 ACLY ACSS1 ACTMAP ADM ADRM1 AFG2A AHRR AIRIM AKAP19 AKT1 ALOX5 ANAPC16 ANGPT2 ANKRD33B APC APLN ARF3 ARID3A ARID3B ARIH2 ASB16 ATP5F1B ATXN1 AURKB B4GALT3 BACE2 BACH1 BAK1 BBC3 BCKDK BCL2 BCL2L13 BCL2L2 BCL3 BCOR BMF BMPR1B BTBD3 BTG2 C1D C2orf15 CARHSP1 CASC3 CBFB CCDC124 CCNE1 CCNJ CD244 CD320 CD44 CDH5 CDKN2A CDKN2D CDRT4 CEBPA CEBPG CEMIP2 CENPP CEP170 CGN CHMP3 CHPF2 CLDN12 CMTM4 CNGB1 CNOT12 COPZ1 COX7C CPLANE2 CREBBP CRTC1 CSNK2A1 CSRNP2 CTDSP1 CYP24A1 DDX50 DELE1 DGAT1 DHX33 DHX38 DHX57 DKK3 DRAM2 DUSP6 DYNC2H1 DYRK2 E2F2 E2F3 E2F7 EDEM1 EEF1A1 EGFR EHD1 EHMT1 EIF1AD EIF4E EIF4EBP1 EIF5 EIF5A2 EMC1 EMD ENPEP EPHA7 EPO EPOR ERBB2 ERBB3 ESRP2 ETF1 ETS1 EXOC7 EXTL3 FAM174B FAM199X FAM91A1 FAT1 FBN1 FBXL18 FBXL20 FBXO38 FES FGFR2 FMNL3 FRAT2 FUS FXR1 FZD4 FZD6 GAB2 GABRB3 GALNT18 GANAB GJB7 GLI1 GOLGA1 GOLGA8A GOLGA8B GPAT4 GPRIN1 GRIN2A GRINA GSS H2BC18 HACL2 HBS1L HDGF HID1 HK2 HMGA1 HMGA2 HMGCLL1 HMGN1 HNRNPK HOXA13 HOXD1 HRH4 HSPA1B HSPBP1 HSPD1 HUWE1 ICAM2 IFRD2 IGF1R IGF2 IKZF2 IKZF3 IKZF4 IL6R IP6K1 IPPK IRF4 IRS4 JAK2 KCNS3 KHSRP KIF24 KLC2 KLF13 KMT2D KPNB1 KRTAP5-9 LACTB LBX2 LIF LIFR LIN28A LIN28B LINS1 LIPA LONRF2 LSM14B LSM4 LSS LTA4H LTV1 LUC7L3 LYPLA2 MAN1B1 MAP3K11 MAP3K2 MAPK14 MATR3 MCL1 MED1 MEGF9 MEPCE MFHAS1 MKNK2 MMAB MMP13 MMP2 MMP26 MON1B MRTO4 MT-ND6 MTF1 MTMR12 MTMR3 MTMR4 MTNAP1 MTRF1L MUC1 MXD1 MYEF2 MYO19 NBPF11 NCOR2 NDC1 NDOR1 NEBL NEGR1 NES NEU1 NF2 NHERF2 NKIRAS2 NME2 NNT NPM1 NPTN NRARP NRDC NSUN2 NTRK3 NUP205 NUP37 NUP93 OPRL1 PABPC1 PABPC4 PALM2AKAP2 PAM PANK1 PARP1 PCBP2 PCDHGB2 PCTP PDS5A PDZD11 PFKM PHF8 PIAS3 PIGF PIK3CB PIK3CD PIP4K2C PKM PLA2G4F PLEKHA8 PLEKHG5 PLXDC1 PLXND1 PMAIP1 PODXL PPAT PPM1H PPP1CA PPP1R37 PPP2CA PRDM1 PRDX2 PRKAG1 PRKRA PRMT2IP PSAT1 PSMB1 PTBP1 PTGES PTGS1 PTH1R PTOV1 QSOX2 R3HDM2 RAB4A RAF1 RANBP2 RASAL2 RASGRP1 REST RFWD3 RGS19 RHOV RIMS4 RMND5A RNASEH2A RNF144A RNH1 RPL29 RPL3 RPL35A RPLP0 RPS12 RPS28 RPS3A RPS6KA1 RPS7 RRP7A RYBP S100A8 SAMD10 SCARB2 SCNN1A SDHB SEC14L3 SEC24A SEL1L SEMA4B SEMA4C SET SFRP5 SGPL1 SH3BP5L SHMT1 SIK2 SINHCAF SIRT7 SIX1 SLC16A4 SLC19A1 SLC25A1 SLC35A4 SLC35G1 SLC67A2 SLC7A1 SLC7A6 SMAD4 SMARCD2 SMC2 SMC6 SMIM8 SMO SMYD5 SNRPB SORT1 SPEN SPHK1 SPRTN SRRM2 SSR3 STARD13 STARD8 STAT3 STC2 STOX2 STRN3 SUGP2 SUPT6H SUV39H1 TACC2 TAF15 TARDBP TASOR TBC1D1 TDG TEF TET2 THAP3 THRAP3 THUMPD1 THUMPD3 TIMM10 TIMM23 TLCD5 TMEM101 TMEM59 TMEM63C TMEM9 TNF TNFAIP3 TNFRSF10B TNPO3 TNRC6B TOR2A TP53 TP53INP1 TRIM71 UBA6 UBAP2L UBR7 ULK3 UNG UNKL USP8 VCL VDAC1 VDR VPS4B VPS51 WDR11 WNK1 XIAP YOD1 ZDHHC5 ZFYVE1 ZMYND11 ZNF177 ZNF212 ZNF385A ZNF395 ZNF483 ZNF592 ZNF875 ZSWIM6
Column: Table_6.xlsx-miR_125b_5p-Unnamed_1
Caption: let-7a/b and miR-155; CBFB is target of miR-155, and miR-125b ( Table 3 ; **Supplementary Tables 6**)  Click here for additional data file

Genes (543): ABCG2 ACAN ACOT12 ACYP1 ADAM17 ADCY9 AFF4 AFTPH AHR AIRIM AKAP12 ALDH1A1 ALDH9A1 AMMECR1 ANKRD1 ANKRD13C AP1M1 AP3M2 AP5M1 APOL6 ARF6 ARHGAP12 ARL6IP6 ARRB2 ARRDC3 ARSJ ASB1 ATF7IP2 ATG10 ATG2B ATG5 ATM ATP2B1 ATP6V0E1 ATP8A1 ATP8B1 ATXN7 BAG2 BAX BAZ2A BCL2 BCL2L11 BLOC1S2 BLTP2 BMP3 BMPR2 BPGM BRCA1 BRMS1L BTBD3 C1QTNF9 C2orf69 C8A CADPS2 CAPRIN2 CARM1 CBX4 CCDC6 CCDC88C CCL22 CCNG1 CCNK CCNQ CD46 CDC50A CDH13 CDKN1A CDKN1B CDX2 CEBPA CENPO CFI CHCHD7 CHD9 CHL1 CHMP2B CHRFAM7A CIAO2A CLCC1 COL16A1 COL27A1 COPS2 CPEB4 CPOX CSNK1A1 CST5 CTDSPL CTNNB1 CUL5 DAZAP2 DCAF4 DCBLD2 DCST1 DDIT4 DDX27 DDX3X DDX52 DNAJC7 DRAM1 DRC9 DUSP5 DUSP6 DYNC1LI2 E2F5 EED EFCAB14 EGR1 ELK4 EMSY EN2 ENAH EPHA5 EPS15 EPS8 EREG ETS1 EYA4 FAM13A FAM222B FAM3C FAM47B FAT1 FBXO11 FBXO28 FBXO33 FBXO34 FHIP1B FKBP10 FKBP14 FKBP1A FKBP1C FKBP7 FNDC3B FOS FOXL1 FRA10AC1 FSD1L FSIP1 FXYD6 G3BP2 GADD45G GANAB GATA6 GATAD2B GCNT1 GIGYF1 GJB7 GK5 GNAI3 GNS GOLGA1 GOLGA8B GOT1 GPD1L GPR137B GPR78 GPR83 GPRIN3 GRK2 GSKIP GSTM2 GTPBP3 H1-0 H3-3B H3C4 HACD3 HDAC6 HECW2 HEPHL1 HERC3 HEY2 HFM1 HIGD2A HIPK2 HMGA2 HMGB2 HNRNPAB HNRNPH1 HOOK3 HRAS HSD17B3 HSP90B1 HSPA13 HSPA1B HUWE1 ID4 IDS IFNG IFT38 IL1A INCENP INO80D INPP4B IPO5 IRAK1BP1 JCAD KAT2B KBTBD3 KCTD2 KCTD3 KDM5A KIF2C KIF3B KLF6 KLHL15 KLHL24 KLHL42 KLRC4 KMT2E KPNA1 KRABD4 KRAS LAMA3 LAPTM4B LBR LCLAT1 LDLR LFNG LGALSL LMAN1 LONRF1 LPCAT1 LPGAT1 LRRC17 LRRC8D LRRN3 LYSMD3 MACROH2A1 MADD MAN1A2 MAP2K1 MAP3K10 MAP3K3 MAP4K4 MAPK1 MAPK1IP1L MAZ MCL1 MEAK7 METAP1 MGAT5 MIDEAS MIGA2 MMP14 MOB1A MOB1B MOB3B MOSPD1 MRPL34 MRPS14 MT-ND2 MTCL1 MTMR12 MTMR3 MTUS1 MTX3 NAA50 NCAPG NCOA3 NCOA7 NFYB NHLRC3 NIN NKX3-2 NLK NMRK2 NMT2 NOL4 NOTCH1 NOTCH2 NPM3 NR6A1 NRAS NRP1 NSD2 NUDT12 NUP58 OCA2 OR11A1 OSBPL3 OTUD1 OTX2 PABPC1 PALS1 PBRM1 PBX3 PCDHA1 PCDHA10 PCDHA11 PCDHA12 PCDHA13 PCDHA2 PCDHA3 PCDHA4 PCDHA5 PCDHA6 PCDHA7 PCDHA8 PCDHAC1 PCDHAC2 PCDHB6 PCDHB8 PCLAF PDAP1 PDGFRA PDIA6 PDK3 PEBP1 PER2 PFKFB2 PGAP1 PGD PGR PHACTR2 PHACTR4 PHC3 PHLDA1 PHLPP2 PHOX2A PHOX2B PHPT1 PITPNB PLA2G4C PLAG1 PLCL2 PLPBP PLPP3 PLXDC2 PMAIP1 PNKD PNRC2 PPP1R9A PPP2R5E PPP3CA PRAMEF11 PRAMEF15 PRAMEF26 PRAMEF4 PRAMEF9 PRAP1 PRDX3 PRKCD PRKN PRLR PROX1 PRR4 PRRC2B PRRC2C PSME3IP1 PTBP3 PTEN PTGR3 PTGS2 PTPDC1 PTPN11 PTPN22 PTPRZ1 PUM1 PURB RAB2B RALA RAN RAP1B RASSF1 RASSF6 RBM25 RCOR1 RESF1 RGS16 RGS5 RHOG RLF RLIG1 RLIM RNF187 RNF2 RNF34 RNF6 RNMT ROPN1L RP2 RPL13A RPL14 RPS6KA3 RPS8 RSBN1L RSF1 RUNX1 S100A1 SAMHD1 SASH1 SCAMP2 SCD SCN8A SH3BGRL SHOC2 SIK2 SIPA1L1 SIRT1 SIX6 SLC10A7 SLC19A2 SLC25A25 SLC25A37 SLC35B4 SLC35G2 SLC35G3 SLC37A3 SLC38A2 SLC7A1 SLC7A11 SLCO2A1 SMAD2 SMCHD1 SMCR8 SMG1 SNAI2 SORT1 SOX5 SPIRE1 SPRY2 SPTLC3 SRGAP1 SRGN SRPK2 SRSF7 SSX2IP STAG1 STAG2 STAT3 STX2 SUV39H2 TAAR6 TAB2 TAB3 TAF15 TAF2 TBC1D13 TBC1D7 TBL1XR1 TBX4 TCF21 TCF4 TEAD4 TEF TENT4B TERT TFRC TGFBR1 TGFBR3 TGFBRAP1 TGIF2 TIAL1 TIMP1 TM9SF3 TMCC1 TMED4 TMEM132B TMEM14A TMEM192 TMEM45A TMEM64 TMEM94 TMF1 TMPRSS11A TNFRSF11B TNIP1 TNPO1 TNRC6B TOPBP1 TRIM2 TSG101 TSHR TTPAL TUBB TUBB2A TUSC1 TUSC3 TWIST1 UBA2 UBL3 UCHL1 UGT3A1 ULK1 UNC5B USP28 VCAM1 WASHC5 WDFY3 WDR72 WIF1 WNT16 WNT2 WNT3A XIAP XPNPEP3 YOD1 ZBTB33 ZBTB4 ZC3HAV1L ZDHHC15 ZEB2 ZFAND6 ZFP36L1 ZFP36L2 ZFP69B ZNF107 ZNF12 ZNF121 ZNF136 ZNF148 ZNF23 ZNF25 ZNF253 ZNF266 ZNF268 ZNF35 ZNF350 ZNF415 ZNF426 ZNF439 ZNF440 ZNF445 ZNF449 ZNF487 ZNF556 ZNF558 ZNF562 ZNF594 ZNF597 ZNF616 ZNF652 ZNF664 ZNF667 ZNF669 ZNF699 ZNF763 ZNF780B ZNF791 ZNF829 ZNF83 ZNF844 ZNF846
Column: Table_6.xlsx-miR_181a_5p-Unnamed_1
Caption: let-7a/b and miR-155; CBFB is target of miR-155, and miR-125b ( Table 3 ; **Supplementary Tables 6**)  Click here for additional data file

Genes (873): AAK1 ABCC4 ABHD16A ABI2 ACOT7 ACOX1 ADAM10 ADAMTS4 ADD3 ADH5 AGL AGO4 AGRN AGTR1 AGTRAP AIFM1 AIMP1 AKAP10 AKR1C3 AKR7A2 AKT1 ALDH1A2 ALDH3A2 ALDH5A1 ALDH9A1 AMIGO2 ANAPC16 ANKFY1 ANKRD12 ANPEP ANTXR1 ANXA2 AP1G1 APAF1 APC ARFIP1 ARFIP2 ARGLU1 ARID2 ARL10 ARL15 ARL5A ARL5B ARL6IP5 ARL8B ARMC2 ARPC3 ASB6 ASNS ASPH ATG3 ATL2 ATP13A1 ATP6V1C1 ATP6V1H ATPAF1 ATXN10 AURKA AURKB AXL B4GALT1 BACH1 BAG5 BCAT1 BCL6 BCL7C BET1 BPNT2 BRI3BP BRPF3 BTBD1 BUD31 C3orf18 CAB39 CAB39L CALU CAMTA1 CARD11 CARHSP1 CARS1 CARS2 CASP3 CAT CBFB CBL CBR4 CCDC137 CCDC82 CCL2 CCN1 CCND1 CCND2 CCNT2 CCR9 CCT2 CD109 CD36 CD68 CD81 CDC37 CDC42BPB CDC73 CDH13 CDH2 CDH6 CDK2 CDK4 CDK5 CDK5RAP3 CDKN1B CDKN2A CDV3 CEBPB CEP41 CEP55 CEP83 CFL2 CHAF1A CHAF1B CHD7 CHD8 CHD9 CHRAC1 CHRDL1 CHTOP CHURC1 CIAO1 CIAO2B CIAPIN1 CISD2 CKAP5 CLDN1 CLIC4 CLINT1 CLTA CLTC CMSS1 CNDP2 CNNM3 CNOT10 CNOT12 CNOT6 CNOT9 CNPPD1 COG2 COL4A2 COLGALT1 COPS3 CORO1B CPD CPEB4 CPT1A CRAT CREB3L2 CREBRF CS CSE1L CSF1R CSNK1A1 CSNK1A1L CSNK1G2 CSRP2 CTLA4 CTNNA1 CTNNB1 CTNNBL1 CTSA CUL4B CUTA CUX1 CXCL8 CYFIP1 CYP1A1 CYP2U1 CYP51A1 DAG1 DBN1 DCAF10 DCAF7 DCUN1D2 DDB2 DDRGK1 DDX10 DDX17 DDX3Y DEGS1 DEK DENND1B DET1 DHCR24 DHX40 DIAPH3 DIPK2A DMD DMTF1 DNAAF5 DNAJB1 DNAJC19 DNAJC2 DNMT1 DOCK1 DOCK4 DOK2 DPP7 DPY19L1 DR1 DRAP1 DSG2 DYNC2H1 E2F2 ECI1 ECPAS EDEM3 EDN1 EEF1A2 EEF1E1 EEF2 EGFR EHD1 EIF2B2 EIF2B5 EIF3A EIF3C EIF3CL EIF3E EIF3F EIF3G EIF3J EIF4A1 EIF4E2 EIF4G2 ELK4 ENTPD1 EOGT EPB41L2 EPRS1 ERBIN ERGIC1 ERI1 ERMP1 ESRRA ETNK2 ETS1 EXOC2 EXOC3 EXOC7 EXOSC2 EZH1 F5 FADD FADS1 FAM120A FAM135A FAM177A1 FAM199X FAM3C FAM76A FAM91A1 FAR1 FASTKD1 FBXW7 FCAMR FDFT1 FEZ2 FGF2 FGF7 FGL2 FIP1L1 FITM2 FKBP3 FLI1 FLNA FLNB FLT1 FMNL2 FMNL3 FNDC3B FOS FOXE1 FOXK1 FOXO3 FSTL1 FUBP1 FUBP3 FYRD1 GALC GANAB GAPVD1 GAR1 GATM GCLC GCSAM GEMIN5 GEN1 GET1 GHITM GLB1 GLG1 GLIPR1 GLIPR2 GMPPA GMPS GNA13 GNAS GNB4 GNL3L GNPNAT1 GOLPH3 GOLT1B GPAM GPM6B GPT2 GRPEL1 GSK3B HAX1 HBP1 HDHD5 HHIP HIF1A HIVEP2 HK2 HLA-DPA1 HMGCS1 HNRNPA3 HOMEZ HSD17B12 HSD17B7 HSDL1 HSPA4L HTRA1 ICAM1 IER3IP1 IFIT5 IFNGR1 IFT25 IFT38 IGF2R IKBIP IKBKE IL13RA1 IL17RB IL2 IL6 INA INPP5A INPP5D INPP5F INTS10 INTS4 INTS6 INTS7 INTS8 IPO8 IRF2BP2 ITGB4 ITGB5 ITK JADE1 JARID2 JCHAIN JUN JUNB JUP KANK2 KANSL1 KBTBD2 KCNN3 KCTD3 KCTD5 KDM1A KDM3A KIF14 KIF22 KIF3A KLF9 KLHL28 KLHL42 KLHL5 KMT5A KPNA5 KRAS KRT6B KRT80 L2HGDH LARS1 LAT2 LCLAT1 LCORL LDOC1 LEMD3 LIN7C LNPK LNX2 LONP2 LPGAT1 LPL LRIF1 LRRC40 LRRC59 LSM3 LTN1 LUC7L2 LUC7L3 LUZP1 LY6K MACROH2A1 MAFB MAN1A2 MAP3K10 MAP3K14 MAPK13 MAPK14 MARCKS MARF1 MARVELD1 MASTL MAT2B MATR3 MAVS MBLAC2 MBNL3 MCAM MCM8 MECP2 MECR MEF2A MEIS1 MEST METAP2 MEX3C MFF MGST2 MIA2 MIDN MITF MKLN1 MLH1 MMP16 MMS22L MMUT MORC3 MOSPD2 MOV10 MPP2 MPZL1 MRPL16 MRPL18 MRPS27 MRPS34 MRS2 MSH2 MSH6 MSI2 MTAP MTARC1 MTARC2 MTFMT MTHFD2 MTREX MUS81 MXI1 MYB MYBL1 MYC MYD88 MYG1 MYLK MYO10 MYO1E MYO6 N4BP1 NAA16 NAA25 NAA50 NAMPT NARS1 NASP NCAPD2 NCAPG NCKAP1 NEMP1 NES NEU1 NEUROG1 NFAT5 NFATC2IP NFKB1 NFYC NHERF2 NKX3-1 NMD3 NOB1 NOLC1 NOS3 NOTCH2 NR1H3 NR3C1 NSA2 NSD3 NSUN5 NT5E NUCKS1 NUP155 NUP42 NUP62 OBSCN OGFOD1 OLR1 OSBPL10 OSBPL9 OSTM1 OTULIN OVCA2 OXCT1 OXNAD1 P3H3 PACSIN2 PACSIN3 PAK2 PALD1 PALLD PALS1 PAM16 PAPOLA PATJ PAXBP1 PAXX PBRM1 PCCA PCCB PCDH9 PCNT PCYOX1 PDAP1 PDCD10 PDCD4 PDE12 PDE3A PDK1 PDLIM5 PDPR PEA15 PEBP1 PELI1 PFDN4 PGRMC2 PHACTR2 PHC2 PHF14 PHF6 PHGDH PICALM PIK3CA PIK3R1 PKIA PKN2 PLAUR PLEKHA2 PLEKHA5 PLK1 PLXND1 PNPLA4 PNPLA8 PNPT1 PODXL POGLUT2 POGLUT3 POLE3 POLE4 POLR1B POLR1G POLR2C PPFIBP1 PPL PPM1G PPP2R2A PPP5C PRAF2 PRKAR1A PRKAR2A PRKCI PRRC1 PRSS21 PSAT1 PSEN1 PSIP1 PSME3 PSME4 PSMG1 PTAR1 PTEN PTMS PTN PTPRJ PUS7 PYGL QPCTL QRICH1 RAB11FIP2 RAB14 RAB23 RAB27B RAB2A RAB30 RAB34 RAB3B RAB3IP RAB5C RAB6A RAB6C RAB6D RAC1 RAD1 RAD23B RAD51 RAI14 RAP1B RAPGEF2 RAPH1 RARS1 RBAK RBM22 RBM42 RBPJ RCN2 RCOR1 RDH13 RETSAT REV1 RGL1 RHEB RHOA RICTOR RIF1 RING1 RIOK2 RNF123 RNF2 RO60 RORA RP2 RPAP1 RPL39 RPRD1A RPS20 RPTOR RRAGA RREB1 RRM2 RSF1 RTF2 RTN3 RUNX2 S100A11 S1PR1 SACM1L SAMHD1 SANBR SAP30L SARAF SCAMP1 SCD SDCBP SEC24B SECISBP2 SEL1L SELENOT SEPTIN11 SERGEF SERTAD2 SGPL1 SH3BP4 SH3PXD2A SHANK2 SIN3A SIRT1 SKI SKIC3 SLC11A2 SLC12A4 SLC1A5 SLC25A19 SLC25A40 SLC27A2 SLC30A1 SLC30A7 SLC35A1 SLC35F2 SLC38A5 SLC39A10 SLC39A14 SLC7A1 SLC7A11 SMAD1 SMAD2 SMAD5 SMARCA4 SMARCD2 SMARCE1 SNAP29 SNTB2 SNX6 SOCS1 SOCS3 SOCS6 SOX6 SP1 SPCS1 SPECC1 SPI1 SPIN1 SPRED1 SRPK2 SRSF1 SRSF2 SSH2 SSU72 STAG2 STAT1 STAT3 STIM1 STK24 STRBP STRN STRN3 STX5 STXBP2 SUPT5H SUZ12 SWSAP1 SYNE2 SYPL1 TAB2 TACSTD2 TADA2B TAF5L TAPT1 TBC1D14 TBCA TCEA1 TCF4 TDRD6 TERF1 TFAM TFCP2 TFPI TGM2 THBS1 THOC7 THRB TICAM2 TIMM13 TIMM8A TJP1 TLCD5 TLE4 TM6SF1 TMBIM6 TMEM123 TMEM167A TMEM33 TMOD3 TMT1A TMTC3 TMX3 TNFAIP2 TNFRSF10A TNPO1 TOMM34 TP53INP1 TPBG TPD52 TPP2 TPRKB TRAK1 TRAM1 TRIM24 TRIM32 TRIO TRIP13 TRMT1 TRPS1 TSHZ3 TSLIG3B TSPAN14 TSPAN3 TTC8 TWF1 TWSG1 TXNDC12 TXNRD1 TYRP1 TYSND1 UAP1 UBA2 UBA3 UBE2D2 UBE2D3 UBE2G1 UBE2H UBE2J1 UBE2J2 UBL3 UBQLN1 UBQLN2 UBR4 UBXN1 UBXN2B UFL1 UGDH UGT8 UPF2 UQCRB UQCRFS1 USP8 VAMP3 VANGL1 VAV2 VBP1 VCAM1 VCPIP1 VEZF1 VHL VPS18 VPS35L VPS36 VPS4B WBP1L WDFY1 WDR11 WDR82 WEE1 WNK1 WNT5A WWC1 XPC XPNPEP1 XPO1 XPR1 YARS1 YBX3 YEATS2 YWHAZ ZBTB18 ZBTB38 ZFP36 ZIC3 ZKSCAN1 ZKSCAN5 ZNF148 ZNF160 ZNF207 ZNF236 ZNF248 ZNF254 ZNF260 ZNF273 ZNF28 ZNF300 ZNF384 ZNF431 ZNF468 ZNF492 ZNF500 ZNF611 ZNF644 ZNF652 ZNF678 ZNF703 ZNF714 ZNF98 ZNRD2 ZSWIM6
Column: Table_6.xlsx-miR_155_5p-Unnamed_1
Caption: let-7a/b and miR-155; CBFB is target of miR-155, and miR-125b ( Table 3 ; **Supplementary Tables 6**)  Click here for additional data file

Paper: PMC8965808 (part 1 of 2)
